Paper: PMC6111072
Source: Rummagene, which extracts columns of genes from supplementary tables. Genes are given as human symbols even where the study used another organism, and not in the table's order.

Column: main.nxml--Gene_Symbol
Caption: A, cyclin B1, cyclin D1, CDK2, and ACTB, for Western blots was listed in **Table 5**  The Detailed Information on Primary Antibodies Used for Western Blots, Immunocytochemistry, and ImmunohistochemistryPAK1KDRPDK1ZNF367Phos-ERK1/2ERK2Phos-AKTP85AKTPCNACyclin ACyclin B1Cyclin D1Cyclin ECDK2GPR125GFRA1CD90UCHL1RETDAZ2DAZLVASAWT1GATA4Ki67PLZFSV40ACTB
Genes (9): DBP, GPX3, KDR, OIP5, PAK1, PDK1, TET1, THAP10, ZNF367

Column: main.nxml--Antibody
Genes (21): ACTB, ADGRA3, AKT1, ARHGEF7, CDK2, DAZ2, DAZL, DDX4, GATA4, GFRA1, KDR, MAPK1, PAK1, PCNA, PDK1, RET, THY1, UCHL1, WT1, ZBTB16, ZNF367
